Paper: PMC12715059
Source: Rummagene, which extracts columns of genes from supplementary tables. Genes are given as human symbols even where the study used another organism, and not in the table's order.

Column: 11926_2025_Article_1207.nxml-Table_1-Gene
Genes (19): ACP5, ADAR, BACH2, BLK, CD3G, COPA, DNASE1L3, DNASE2, IFIH1, IKZF1, IKZF2, NLRC4, PLD4, PTPN2, RIGI, SAT1, SHOC2, TLR7, UNC93B1

Column: 11926_2025_Article_1207.nxml-Table_2-Gene
Genes (99): ACP5, ACTA2, ADAR, AFF1, ATG5, BACH2, BANK1, BLK, BLTP3A, C1R, C1S, C2, C3, C4orf36, CARMIL1, CD44, CFB, CLEC16A, CSK, CTLA4, DGKQ, DNASE1, DNASE1L3, ETS1, FAM167A, FAS, FASLG, FCGR2A, GPR108, GPX3, GRB2, HIP1, HLA-DQA1, HLA-DQA2, HLA-DQB1, HLA-DRA, HLA-DRB1, IFIH1, IKZF1, IKZF3, IL10, IL12A, IL21, IRAK1, IRF5, IRF6, IRF7, IRF8, ITGAM, JAZF1, KAT5, LBH, LYN, MECP2, MSH5, MSRA, NCF1, NCF2, NMNAT2, PEPD, PHRF1, PRDM1, PRDX2, PRKCB, PTPN22, PTPRC, PTTG1, PXK, RASGRP3, RNASEH2A, RNASEH2B, RNASEH2C, RNF114, SAMHD1, SAPCD1, SLC15A4, SLC17A4, SLX4, SPRED2, STAT4, STING1, TET3, TLDC2, TLR7, TMEM39A, TNFAIP3, TNFSF4, TNIP1, TNPO3, TNXB, TRAP1, TREX1, TSBP1, TYK2, UBE2L3, WDFY4, XKR6, ZBTB12, ZNF627
